Gene lists read by software from the paper's tables and supplementary files (Rummagene). Names were converted to human gene symbols, whatever the organism studied; row order is not kept.

Genes (6): AMFR BID CASP3 IL12B IRF4 MRS2
Column: 42255_2025_1331_MOESM1_ESM.pdf-1-Protein

Genes (11): AMFR BID CASP3 CCDC50 ECHS1 HP IL12B IRF4 PRMT5 SPINT2 SPN
Column: 42255_2025_1331_MOESM1_ESM.pdf-1-HGNC

Genes (15): BRPF3 CCL5 CCN1 CD14 CD70 CYTL1 EDIL3 EGF IL17A IL21 MRS2 MUC1 SF3B4 TP53 WIPF1
Column: 42255_2025_1331_MOESM1_ESM.pdf-2-Protein

Genes (26): BRPF3 CANX CCL5 CCN1 CD14 CD70 CDH5 CYTL1 EDIL3 EGF GAPDH HP IL17A IL21 MAPK1 MUC1 PRMT5 SERGEF SERPINE2 SF3B4 THBS1 TNFSF8 TP53 VEGFA WIPF1 YWHAZ
Column: 42255_2025_1331_MOESM1_ESM.pdf-2-HGNC

Genes (24): APC BARD1 BDNF BRPF3 CAV2 CCL28 CCL7 CD14 ESR1 FLT3 GSTP1 HMMR IL17A IRAG2 MSLN MUC1 OLR1 PARP1 POSTN SF3B4 STAT1 TLR3 UXS1 VEGFD
Column: 42255_2025_1331_MOESM1_ESM.pdf-3-Protein

Genes (36): APC BARD1 BDNF BRPF3 C5 CAV2 CCL28 CCL7 CD14 ENG ESR1 FLT3 GSTP1 HLA-C HMMR IL17A IRAG2 MKI67 MSLN MUC1 OLR1 PARP1 POSTN RPLP0 S100A9 SELE SERPINE2 SF3B4 STAT1 TLR3 TNFRSF11A TNFRSF9 TSPAN12 UXS1 VEGFD ZDHHC6
Column: 42255_2025_1331_MOESM1_ESM.pdf-3-HGNC

Genes (33): AURKB CCL7 CCNB1 CD70 COMP DHX40 EPCAM FGF2 FOLR2 GPM6B GRP HNRNPF IDS IFNG IGF1R IGF2 IL13 IL2 IL6R JAK3 MARK4 MIF MRS2 MUC2 MYCN NCOR1 OTUB1 PDCD2 PRTN3 RB1 TFPI TPT1 UBE2T
Column: 42255_2025_1331_MOESM1_ESM.pdf-4-ISK1

Genes (49): AURKB C3 CCDC50 CCL7 CCNB1 CD70 COMP CTSH DHX40 DPF2 EPCAM FASLG FGF2 FOLR2 GPM6B GRP HNRNPF HP IDS IFNG IGF1R IGF2 IL13 IL2 IL6R JAK3 LGALS3 MARK4 MIF MS4A1 MUC2 MYCN NAP1L4 NCOR1 OTUB1 PDCD2 POLL PRTN3 RB1 RNF141 RPL18 RPL29 SPN TFPI TNFSF13B TPT1 TREML1 UBE2T YWHAZ
Column: 42255_2025_1331_MOESM1_ESM.pdf-4-SPINK1

Genes (22): ATRN CADM1 CCND2 CD5 CD63 CD81 CFB EIF3I FN1 FUT8 GRN HGFAC IL6 IRF4 MICA MMP11 NCAM1 P2RY12 PDCD1 PRORP SERPINA1 TAF12
Column: 42255_2025_1331_MOESM1_ESM.pdf-5-SORL

Genes (32): ATRN CADM1 CCND2 CD5 CD63 CD81 CDK5RAP3 CFB EIF3I FN1 FUT8 GRN HGFAC IGFBP7 IL12A IL6 IRF4 MICA MLPH MMP11 NCAM1 P2RY12 PDCD1 PRKAR2A PRORP PSAT1 RBP4 RPSA SERPINA1 TAF12 TNFRSF14 USP4
Column: 42255_2025_1331_MOESM1_ESM.pdf-5-SORL1

Genes (8): C2CD4B CD99 IL1B IL6R SELL SIGLEC5 STAT1 ZNF593
Column: 42255_2025_1331_MOESM1_ESM.pdf-7-HGNC

Genes (13): AICDA BCL6 CCL19 CCR7 CXCL13 CXCR5 IL17A IL22 IL27 LTB SLC5A12 STAT1 STAT3
Column: 42255_2025_1331_MOESM1_ESM.pdf-9-Gene_name

Paper: PMC12373510
